Paper: PMC8359218
Gene lists read by software from the paper's tables and supplementary files (Rummagene). Names were converted to human gene symbols, whatever the organism studied; row order is not kept.

Column: EXD-30-1009.nxml--Epigenetic_effector
Caption: histone modifications or changes in DNA topology, contribute to epidermal homeostasis and differentiation49, 50, 5**1**  Epigenetic factors in skin homeostasisDNA modifiersDNMT1DNMT3ADNMT3BTET1TET2UHRF1Gadd45A/BHistone modifiersKDM6BJMJD3Histone demethylasesHDAC1/2Trichostatin‐AChromatin remodelersPRC1PRC2BMI1CBX4EZH1EZH2SUZ12TrxG
Genes (13): KDM6B, CBX4, DNMT1, EZH1, UHRF1, TET1, PRC1, DNMT3A, SUZ12, TET2, EZH2, BMI1, DNMT3B
